Paper: PMC9806110 (part 3 of 5)
Source: Rummagene, which extracts columns of genes from supplementary tables. Genes are given as human symbols even where the study used another organism, and not in the table's order.

Column: 41413_2022_233_MOESM10_ESM.xlsx-OSC-like_vs_BMSC_revise-Supplementary_Table_3_List_of_differentially_expressed_genes_DEGs_in_CSC_like_and_BMSC
Caption: of the osteoblastic markers COL1A1, COL1A2, and SPARC than BMSCs (Fig. 2g and Table **S3**)  Supplementary Table 3
Genes (1328): ARHGDIA, NRDC, NENF, FGFR1, MPP1, PRPF40A, CD69, MCRIP1, NDUFS5, SOD2, EIF3D, TIMM10, TPR, DEK, SNRPB2, ARL4A, RHOC, SMIM7, MORF4L2, TRIR, SLTM, EGFL7, NDUFAF8, ATP5F1A, PSMC1, SELENOP, HBQ1, CCNI, GNL1, NDUFA1, CST3, UBE2L3, TCP1, RAC2, GPX1, MAP2K2, AKR1A1, GSTO1, NDUFAF3, PON2, ANAPC5, CCDC85B, BRI3, GRPEL1, DYNC1I2, C19orf53, ACTG1, AMD1, CALM3, GATA1, LIMS1, GLRX5, RBM25, FKBP3, GSTP1, BAZ1A, ATF4, OFD1, ATP5MG, SEC11A, PHF6, HLTF, TUBB4B, TPM3, RGS10, TYROBP, RAB13, CHCHD2, SNRPD1, GDI2, PLEKHA5, HNRNPR, CNBP, GAPDH, HSP90B1, POLR2G, FKBP5, TCEAL9, ALAD, PSMB3, ABRACL, DAZAP1, EBPL, TMEM141, HNRNPL, TMEM14B, IFITM5, EIF5B, ARPC3, MYO15A, SRGN, PSMD14, EPRS1, BSG, CLNS1A, GHITM, NOL7, ZEB2, KPNB1, PSIP1, CMC1, ATP6AP2, CCN2, ZSWIM7, POP4, ESF1, EIF4B, PSMG3, SPCS1, ADIRF, UPF2, H2AZ1, UROD, PFDN5, S100A13, PNMT, SYNC, MICOS13, HSPA1B, RHOA, RAB5IF, YWHAB, FAM178B, MCM4, RPS19BP1, SELENOF, SPINT2, MBD4, COX6B1, AZU1, SON, RABAC1, WDR83OS, ADSL, NSMCE1, ATRX, STMN1, AP2M1, GLRX3, C6orf62, FGFR1OP2, BUB3, LYZ, PKIG, GSTK1, FN1, PTN, MXRA8, LAPTM4B, NDUFV1, PHB1, CD82, HNRNPDL, NDUFS2, ATP5ME, TMEM119, CAT, TLE5, EIF3L, SH3BGRL, HADH, NUCLEOLIN, AHSP, ID3, H2AZ2, ARL6IP4, ELANE, RANBP1, HADHA, TCEAL4, RPF2, TECR, GLRX, ATP5PB, MIS18BP1, RBM8A, DYNC1H1, FXYD5, TOMM7, RBBP7, DDIT4, MIEN1, HNRNPH1, SMS, CAVIN3, ST13, TUBA1A, RAP1B, PA2G4, SCPEP1, NFIC, XRCC6, FTH1, SUMF2, CSNK1A1, ANAPC15, CALU, CALR, RNASE1, TMED9, PTPRC, SLC16A3, RBMX, ATP5PD, KIF20B, ALYREF, ERH, GSTA1, BZW2, LAMTOR5, SNRPB, SMC4, PABPC1, GTF2I, ARPC4, COX5B, ECI2, SCAND1, BID, SYNGR1, TMEM59, EWSR1, IER5, RACK1, LAPTM5, RNASEH2B, TFAM, NDUFA3, HSPH1, PCBP2, CIAO2B, ADI1, TOP2A, MDK, PPP1CB, HTRA1, DHX9, UQCRC2, PSMD2, TUBA1C, FKBP8, CCDC47, LEPROT, ANXA2, DUSP2, PPA2, TPM2, MT1X, GSN, TAF9, CCNB1, S100A12, HMGN1, IMP4, HSP90AB1, GMPS, SEC61G, WDR43, FAU, CENPW, IFI16, SNX5, ATP5MJ, MZT2A, EIF3B, AFG3L2, SLC25A3, TXNIP, KLF1, ENY2, RNF130, FSCN1, TMED10, DNAJC15, APOE, COPZ2, VDAC2, BDP1, CD9, ZFAND5, MZT2B, SF3B1, MANF, VMP1, CDK1, ATP1B3, COL12A1, PKM, PTMS, MCM3, COL6A3, ARLN, CDC37, S100A9, RHOB, CENPX, HSD17B10, ATP6V1F, SSR4, TRA2A, EIF2S1, SEC62, CALD1, SCCPDH, UBA2, ACTR3, PDIA6, ANP32E, SH3BGRL3, RBM17, UQCC2, AKR1C3, CYC1, COX6C, MAPRE1, RUVBL1, MPST, LITAF, FAM133B, SNRPD2, ECHS1, GTF3A, SNRPF, ANXA1, SYNCRIP, ZCRB1, PPP1CC, COX7C, TIMM13, ASPM, RBX1, TAGLN2, NSD3, POLE3, FRG1, YBX3, FABP5, COL16A1, PLP2, CD44, MYH9, LAP3, TMEM208, SLIRP, SELENOM, NAA50, AUP1, NDUFB6, IFI6, PSME1, CDK4, SRSF5, HLA-E, XBP1, CSDE1, CNN3, CD320, HDGF, ETFA, LAPTM4A, NUPR1, LDHB, MT2A, CEP57, HES1, PABPC4, UBE2M, LYAR, TPT1, HBD, COMMD6, MAD2L1, EIF1B, HBB, IGFBP7, THOC7, EIF3H, CCDC59, HNRNPAB, TRMT10C, CDH11, DCXR, SERPINH1, TXNDC17, GLUL, XRN2, COPS3, CD99, SELENOK, LUM, RALY, HP1BP3, ATP5F1D, NUTF2, CHCHD10, SNRPD3, TOMM40, TMEM183A, PPIC, MICOS10, SFPQ, NNMT, GNAS, TMEM14A, LAMTOR2, RUVBL2, ATXN10, CANX, SRP9, FIS1, DNAJB6, SSB, HDAC2, PCNP, MMP14, SLC25A37, BRD4, LSM7, LGALS1, UBE2S, MORF4L1, ZFP36L2, EZR, SNX3, TRAM1, HSPA8, MTDH, UBE2V2, KLF3, NDUFS7, PDCD6, TTC3, PSMA5, RBBP4, ENAH, GTF2H5, DNMT1, PTGES3, PFDN2, ABCE1, IAH1, COL5A1, SLBP, PPP1R14B, DHRS4, PCCB, CTNNB1, MCM7, PAPOLA, MT1E, FTL, SRSF7, CD59, CCT5, C12orf57, SRSF9, H1-2, KRT10, PRPF8, COX6A1, CCNL1, DHFR, TM7SF3, CLU, METAP2, OS9, UBB, PTBP1, TMED3, ENO1, LGALS3, HSPG2, DGUOK, HMGB1, TFDP2, RFC1, FAAP20, SMIM1, PAICS, PDAP1, TMEM258, ACAA2, EIF2AK1, UQCR11, TMED2, VPS28, BGN, TMPO, DDX24, RBIS, POLR2E, PSMC3, MBNL1, PSMF1, PITHD1, AAMDC, PDCD5, SOX4, TMBIM4, POLR2K, METTL26, SF1, PGK1, AREG, SNRPA, PSMC5, BZW1, STMP1, ISG15, ATP5MC1, OGN, PRELP, ARF4, MMP2, STAT3, HNRNPA2B1, CLTA, GNB1, PRP4K, UCP2, BEX3, FKBP10, DDX17, GPX4, PRDX5, XPO1, COX20, KNOP1, CCT2, MIMS2, DNAJB1, ATP1A1, GTF3C6, VAMP8, TAF1D, LY6E, BAG1, APP, GNB2, HSPE1, CAMTA1, DNAJC8, DPM3, VKORC1, RCN3, JTB, TXN, AKAP9, HMBS, PSMB1, NDUFA10, HES4, PGLS, PRPSAP2, PPM1G, CDT1, PTP4A2, CRYAB, ANAPC11, TIMM8B, MT1M, SNW1, PSMC4, CADM1, POLR2J3, SSR3, PYCR1, TYMS, C1QBP, SERBP1, POMP, MAP1LC3B, PRC1, SPCS2, PPA1, RPA3, BPTF, MLF2, PRDX1, MDH1, IFI27, PHPT1, REEP5, METTL9, PSMC6, TMEM259, TIMP2, ANKRD12, RALBP1, SRSF10, CSTB, TAF7, NR4A1, PARVB, AHNAK, MDFI, MEF2C, SNRPC, HBM, STAU1, EEF1A1, FKBP7, RTN4, UQCRB, TUFM, PTGDS, DENND10, NAA10, SVIP, PSMG2, LSM8, CSNK2B, HMGB2, ARPC5, NUDT1, HLA-A, NDUFB8, NCOR1, AP3S1, H2AC6, DDX39A, CTSB, FXR1, RAB1A, COA4, PCOLCE, MPC2, MYB, NAP1L4, MBD2, LRPAP1, CCT4, SLC39A3, RHEB, EIF2S3, TUBB, EEF1E1, NKTR, ELF1, RCN1, IFITM2, C1orf122, YME1L1, HPRT1, ACP5, GTF2A2, EEF1D, FSTL1, NDUFB2, ATOX1, PMPCB, TFRC, HAX1, ATP5F1B, MRC2, ARL6IP1, CDC20, SPN, ATP5MC3, CTSD, RWDD1, PSMD8, DRG2, ATP5MF, VDAC1, NDUFA11, ATAD5, SET, MMP9, NFE2L2, LMNA, AURKAIP1, TMA7, ANXA5, GRN, PLCG2, MMADHC, MARCKS, RGS3, TRIM28, DYNLT1, RSRC2, HSPB1, ESD, GNAI2, H2AJ, NDUFA13, LMO2, FAM174C, JUND, CAST, LUC7L3, ARHGDIB, APOBEC3C, MRTO4, ARL2, STIP1, YWHAQ, MAGED1, COL6A2, CCNDBP1, EIF3A, ACADVL, PDIA3, ATP5PF, CENPM, ID2, MRPS25, TPI1, UBTF, KLF2, PRMT1, NDUFV2, UBE2D2, VPS29, CD47, SDHA, CBX3, PMP22, DDOST, CD151, CCT8, USP16, SRRM2, SRSF6, KMT2E, GAR1, LSP1, UBE2C, PLS3, DYNLL1, NDUFB11, EIF1, GJA1, PLOD1, SMC3, SF3B2, H4C3, SEM1, PSMA7, BTG1, UBA1, CNPY2, TGFBI, ACAN, TMEM50A, SF3B6, NDUFB7, RUNX2, NAA38, AIMP1, TSC22D1, VBP1, CXCR4, CAPZA2, LY6K, RAB2A, NDUFS6, RGCC, PPIB, MTCH2, MAGOH, PNN, KIF5B, PARP1, OLA1, PFDN4, BOLA3, PSMG1, NPM1, SDF2L1, GLO1, EIF3E, SRSF3, HNRNPD, HSPD1, FAM162A, YBX1, EIF5A, PAFAH1B3, CDV3, PRKAR2B, MAGED2, ZRANB2, NUDT4, ATP6V0B, S100A8, PEBP1, RDX, N4BP2L2, CTSC, CD37, SEC61B, ANK1, CCN1, SCAF11, PPIG, HLA-DPA1, FLOT1, CCNB2, ALDOA, COL3A1, VIM, H3-3A, MGP, DECR1, LMAN1, CEBPD, ARPC2, ILF2, PPIH, RRBP1, PLD3, LGALS3BP, TALDO1, EPC1, KDELR2, UQCRFS1, CD55, NFKBIA, PHIP, LARS1, APOC1, EIF4A2, SMIM26, CENPV, MKI67, TCF25, GADD45B, CCL3, LXN, SRPK1, GYPC, SERPINE2, NME1, NDUFS4, CD24, COTL1, NDUFA6, EIF3M, SF3B5, CCT6A, COX7B, EIF4G2, NT5C, LDHA, MT1F, MARCKSL1, PRR13, ALPL, ATP5MK, UXT, ATP5PO, FKBP4, TKT, ABCF1, NSA2, PPDPF, RAP1A, SNAI2, MDH2, BANF1, PRRC2C, APLP2, NACA, ATP6V1G1, SNU13, COL6A1, C1QA, HNRNPA0, EIF3K, CCL3L1, COX5A, ELOC, HSD17B11, P3H1, PTTG1, EIF4A1, RAN, COPE, HSPA9, CUTA, TMSB4X, LRPPRC, TPM4, EIF4EBP1, RNF7, DNAJC7, TSC22D3, TMEM219, TNRC6B, OSBPL8, PSMD1, MAFB, OST4, ZNF207, PRELID1, GNG5, SSBP1, NASP, HNRNPK, NUDC, H1-3, KRTCAP2, DUT, UBE2I, PTH1R, HNRNPH3, SKP1, HLA-DRA, CTHRC1, TIMP1, TSPO, MMP13, PSMA3, PKN2, TPGS2, SMCHD1, SLC25A39, S100A10, DNAJA1, SNRNP70, NDUFV3, REXO2, PDCD4, UBL5, HBS1L, DNAJC9, FLNA, MYL9, DBI, SRI, RAD21, YY1, IER3, PPP1R15A, EXOSC8, DST, NDUFC2, DDX5, TOMM20, POLD2, RAC1, BNIP3L, UQCRQ, CKAP2, RNPS1, GSTM3, TRAPPC2L, ZNF706, MSN, CCDC14, GABARAPL2, TMBIM6, MYC, SAP18, CD164, TM9SF3, VDAC3, NONO, RASD1, SERPINA1, CWC15, FAM89A, XRCC5, FCER1G, ATP6V0E1, TMEM230, TLE4, PHF14, VAPA, SDC2, CPE, FBL, SPARC, KPNA2, STOML2, TNC, ALDH1A1, MDM4, TRA2B, S100A4, ATP5F1C, UQCRH, PDCD2, AHCY, SUB1, TST, UBE2N, MAP1B, COL11A1, MYL6, LSM6, IFI27L2, COPS6, ADISSP, ZFP36L1, H1-5, SMARCC1, WASF2, UQCR10, SNRPE, MESD, HNRNPF, CA1, HIGD2A, RRP7A, RTRAF, BAX, ATP5IF1, EEF1B2, BIRC5, PSMD4, ALKBH5, VCP, ANAPC16, JUNB, G3BP1, HIKESHI, TUBA1B, PIP4K2A, PSMB4, SRSF2, TOP1, CFDP1, CD46, PSMD12, POLR2L, RPA2, CHD1, SPP1, NDUFB4, DDX54, NMI, P4HB, CACYBP, SERPINF1, UBXN1, PIN1, UROS, PRDX4, EIF3I, LAGE3, CISD2, SELENOH, GMFG, HNRNPC, CD74, HSPA1A, ECH1, EIF3F, LARP6, A2M, ARL6IP5, CD36, H2AX, NHP2, SMDT1, DDT, CHPT1, SH3GLB1, THRAP3, HNRNPA1, PSAP, FKBP2, NOP53, SLC25A5, ARGLU1, CDK6, SMC2, LRRC75A, HSP90AA1, PSMA2, IMPDH2, PCLAF, TRAPPC1, SELENOS, NUCB2, RSF1, YWHAE, IQGAP2, ATRAID, UBC, EIF5, ID1, NAA15, PARK7, ELOB, HBA2, LBR, RSRC1, JUN, RIF1, C1D, KLF13, BASP1, LSM3, CENPF, CIRBP, CD81, CD63, SERF2, APEX1, IBSP, METTL5, KHDRBS1, SRPX, SARAF, CIB1, PTMA, URI1, TMSB10, CCL4, TFDP1, HMGN2, HNRNPA3, SRSF4, NELFE, SNRNP40, CYBA, PRKDC, EID1, NOP58, ACP1, ALKBH7, CCNA2, HNRNPU, CLTC, ATP5F1E, ZFHX4, COL5A2, HMG20B, TPX2, PFDN6, ACTR2, CLEC11A, OSTC, LAMTOR4, LSM2, ZBTB7A, CDC42BPA, AHCYL1, PNRC2, EIF1AY, CYTL1, CBX5, SSR2, TMEM167A, MCL1, GSPT1, SERP1, TCEA1, ROCK1, IER2, KLF6, GUK1, ANP32B, HSPA5, NDUFA8, ZNF22, ZFP36, CSRP2, PRDX3, PHB2, EIF6, YWHAH, VCAN, NIPSNAP2, CNRIP1, MAZ, MGST2, CDKN2A, LCP1, ARPC1B, H1-10, PHGDH, CHLSN, EDF1, NDUFB5, NOP56, OCIAD1, GADD45GIP1, EMP3, HCFC1R1, RBM39, IGFBP5, ODC1, HCST, S100A11, DSTN, PPP1R12A, MGAT4B, DCN, PSMD6, LSM4, REX1BD, CYCS, CTSK, PIN4, SRP72, FBXO7, SERPINB1, CHMP4A, PET100, FUBP1, TMCO1, HINT1, LSM5, ANXA7, CKB, NPC2, BCAP31, PNKD, BRK1, TCEAL8, PMVK, PSMB5, CHD9, YIF1A, UBE2T, RTF1, CLIC1, KDELR1, HEBP1, TMEM14C, TXNL1, C1QB, DUSP1, THY1, HDHD3, MIF, TLN1, CARHSP1, SYF2, CKS2, DRAP1, COL1A2, EMILIN1, PLIN2, SUMO2, CALM2, COL1A1, FNBP4, NEDD8, MYL12A, STK17B, POLE4, NICOL1, SAR1A, PFN1, COX8A, HADHB, ANP32A, TPRKB, TMEM256, ATG3, FOXP1, MYDGF, MPHOSPH8, B2M, JPT1, ITM2B, PNRC1, YWHAZ, GGCT, BLVRB, MACROH2A1, WIPI2, CALM1, POSTN, COXFA4, NAP1L1, TXN2, SUPT16H, GADD45A, DKC1, SLC25A6, PPIA, HSBP1, COX7A2, FXN, HM13, MYL12B, HAPLN1, HSD17B4, PRDX2, HMGA1, PCMT1, U2SURP, CAPZB, PSMB7, COPS9, ATP5MC2, PPHLN1, RNF181, TPM1, EIF4H, ERP29, NDUFA9, BCLAF1, EMC4, RAD23A, HLA-DPB1, UBAC1, NDUFA5, GOLIM4, USP15, BTF3, DDX21, PSME2, DDX18, PCM1, POLR1H, TERF2IP, BRD7, PDHA1, TOMM22, CA2, DPT, PCNA, RSL1D1, IFITM3, DEFA3, NME4, CCDC25, NOP10, ILF3, AK2

Column: 41413_2022_233_MOESM30_ESM.xlsx-T_cell_rename_markers-Supplementary_Table_23_Different_genes_list_of_T_cell_clusters
Caption: (Fig. S5a). The clusters were characterized by distinct gene expression (Fig. S5c and Tables **S23**)  Supplementary Table 23
Genes (743): TGFBR3, GZMA, NAP1L1, CD81, TNFRSF4, GIMAP7, RPL36, MSN, MGAT4A, RPS21, HSP90AA1, HOPX, H3-3A, S100A11, GLRX, NR4A2, DBI, VAMP2, RGS1, BCL2, MYCBP2, IFITM2, MT2A, ID2, WASF2, YBX3, SORL1, SH2D1A, ZAP70, ARF6, CTSS, C1orf21, VCP, GIMAP4, IRF1, RPL10A, RPS9, EIF3H, LY6E, CHCHD2, BIRC3, BAX, NFKBIA, IL2RG, RPL4, RPL19, MRPL41, NHERF1, HLA-DRB1, APOBEC3G, OPTN, CYFIP2, DUSP1, SYTL1, PARP8, IFNG, ITGAL, TOB1, EEF1D, TLE5, CD84, RNF213, SFPQ, PSMB6, RPL8, SRSF7, CYTH4, ATP6V0B, BIN2, FOS, FTL, DSTN, PIP4K2A, CCDC88C, RPS5, CUTA, MSI2, CARD16, MZT2B, ACTR3, HSPA5, RPS3, PPP1CA, SRRM2, ARF1, ARPC4, RPL7A, CD164, ARPC3, CWC15, ARL4C, TALDO1, RPS15, CCND2, AKAP13, SOD1, CALM3, RESF1, PDIA3, STMN1, FTH1, CD74, PCM1, RPL24, C11orf58, AIMP1, RPL10, ATP5MC2, FABP5, STK4, RPL35, NABP1, TPM4, JUND, PIK3R1, CTSD, RASAL3, IL10RA, PTPRC, LAIR2, YPEL3, PGAM1, WDR1, HLA-B, CCL3, ATP5MG, SAMSN1, TAGLN2, RPS4X, ACTG1, SAT1, TRIM22, TRIR, RPS24, GZMH, HSPA1B, PRKCH, PPDPF, CCNL1, OCIAD2, FLNA, RPL23A, ARRB2, ARHGEF1, YPEL5, UCP2, ID3, S100A10, RGCC, C12orf57, PAXX, CORO1B, BTN3A2, TNFRSF18, FGFBP2, APOE, B2M, CDKN1B, CD99, CHMP2A, CALM1, CD27, PRELID1, XCL2, RPS13, HMGN2, ICAM3, RABAC1, UBC, NSMCE3, NOSIP, RPL22, LMNA, PABPC1, FAM107B, SERF2, SESN3, HLA-DPA1, RPS19, HLA-E, SLA2, BTF3, RGS10, SH3BP5, CLEC2B, DDX46, PCSK7, RPL5, APMAP, RPL11, FCER1G, TBC1D4, RPS12, RASSF1, MCL1, PRDM11, CD52, MDFIC, LDHA, LASP1, FKBP5, GADD45A, GLUL, ISG20, HSPB1, SEC61G, GOLGA4, IL2RB, TCF7, HLA-DPB1, APOBEC3C, RAB5IF, PLP2, RGS11, RPL41, TMSB4X, YWHAB, RPL32, UXT, DNAJB6, PDIA6, FNBP1, PSMB9, RPL21, BATF, CD53, CLIC3, GSTO1, PRKCB, ARL6IP5, RBPJ, GNAS, MAP1LC3B, EPS15, CORO1A, RPS29, RNF166, RNF167, RSL1D1, CAPN2, RPS10, UGP2, CNOT6L, RORA, PSMB2, HNRNPH1, CBLB, NDUFB10, RPL35A, ITM2A, OFD1, ATP6V1F, CD3E, S100A4, SATB1, WIPF1, H1-10, RHOC, RPL37, RCAN3, LSM7, IER5, ISG15, S100A6, RPL28, SYNRG, RPLP0, RAP1A, DOK2, CAPNS1, PSMB1, ZFP36L2, LYAR, EOMES, DNAJC11, PDCD4, SLC75A1, LYST, CCT8, IER2, INPP5D, LMAN2, UBA52, ACTN4, ITGB1, TMED9, SUN2, RPL23, TUBB4B, DDX5, SIGIRR, IDI1, HNRNPA2B1, CXCR4, CFLAR, PYHIN1, RPS16, RPLP2, RNF19A, SRSF5, CASP8, RPS27, SERPINB1, SEPTIN7, CEMIP2, HERPUD1, FYB1, KLRD1, CRBN, TUBA1B, RACK1, GADD45B, ALOX5AP, KMT2A, STK10, RPS3A, EMP3, CD3D, TBX21, TMEM123, CLIC1, CDV3, BCL11B, DYNLL1, PTP4A2, NDUFB7, SCAND1, AIF1, AHNAK, FYN, ACTB, ANXA2, HMGB2, CST3, RPS4Y1, RIPOR2, RPS6, SOX4, APOL6, CD47, RBM39, RAC2, MYBL1, BTN3A1, RASGRP2, TXNIP, JUN, SLFN5, PTPN7, SLC2A3, RAC1, TRAF3IP3, MAPK1, LNPEP, RAN, GZMK, RPS17, CYCS, RPL38, HSPH1, SYF2, EIF1, TUBB, CBX3, RPL18, CCDC107, CLTA, TCF25, MYL12B, IFRD1, ENO1, CHST12, NDUFV2, SELL, ARPC1B, FMNL1, NACA, OAZ1, LCP1, TPM3, STAT3, XBP1, PPP1R12A, RPS7, CMC1, POMP, RSRP1, REX1BD, RBX1, PLAC8, RAB29, CREM, OSTF1, MIDN, RPL18A, NR3C1, GDI2, OGA, PTPN4, CEBPB, DNAJC1, RPL17, RPL3, CASP1, SCP2, CD22, RAB27A, EEF2, RPSA, IQGAP1, PPP2R5C, SELENOW, PRDX2, LEPROTL1, GSTP1, CDC42SE2, SLC38A1, RPL34, RPL22L1, TERF2IP, EIF5, EIF4A1, CD300A, BIN1, SLC25A6, RPL26, VIM, VPS13C, RPS18, GBP5, AMD1, CTLA4, EFHD2, RPL37A, RHOA, MRPL57, UBB, HSPA8, IL7R, TNFRSF1B, CYBA, TANK, SRSF2, ARPC5, ATP5F1E, CLEC2D, ADGRG1, CALM2, CCSER2, SOCS3, RPS20, IFI16, RPS25, CDC42SE1, PPP1R15A, SYTL3, TPST2, CHD1, EIF2S3, AKNA, TBCB, RPL36A, PBXIP1, LRRFIP1, CYTIP, HSPE1, FCRL6, TPT1, KDM5A, HLA-A, MYL6, ARHGDIB, COTL1, TMSB10, CD63, IL6ST, NSA2, PPIA, WNK1, MARCKS, TLK1, SHISA5, CTSC, KLF6, GAPDH, VDAC1, SNX3, GPBP1, GBP2, SUPT4H1, LAPTM5, MATK, LYZ, LGALS1, MT-ND3, RPL13, ACTR2, GZMB, CD7, CCNH, RPL30, SPN, NCOR2, SLC3A2, RNASET2, VMP1, RPL39, JUNB, ITGB2, RPL27, REL, UBALD2, ETS1, UBE2D2, REEP5, NPM1, RPS28, ARHGDIA, LSP1, OXNAD1, GNAI2, KLRG1, RPS15A, RPS2, ATP5F1B, ABRACL, DIAPH1, ICA1, ARID5B, DDX3X, CD247, PMAIP1, SRPK2, C12orf75, PRDM1, CCL5, ARID4B, MACF1, GUK1, MBP, LAPTM4A, CCL4L2, SH3KBP1, ARPC5L, NDFIP1, YWHAQ, CALR, UBE2K, ISCU, COX7C, RER1, RPL13A, STOM, RHOH, CCL4, IKZF3, RPL6, FUS, CAP1, HLA-DQB1, DUSP2, PPP1R18, NDUFC2, CFL1, TYROBP, CD44, CCND3, PSAP, RPS23, CST7, CD96, NOP53, BTG2, TUBA4A, MYO1G, PRF1, BTG1, DHRS7, TAP1, SPOCK2, ADD3, ZFP36, CSK, MYO1F, YBX1, GZMM, STK17B, ANP32B, SYNE1, RAP1B, RALY, RPL12, ADGRE5, CAST, CD8A, CD69, EEF1B2, ZNF331, DDX17, SH3BGRL3, DDX6, SPON2, PTMS, SYPL1, CYRIB, HNRNPM, VASP, CYTH1, PLEK, KLF13, TXN, CD3G, GLS, SPSB3, RGS2, SYNE2, PIM2, H3-3B, DNAJA1, ARHGAP30, GNLY, HSP90AB1, CTSW, RBL2, PTMA, CRIP1, LCK, HLA-DRA, SLC25A5, RPL7, UBE2B, LTB, RPL29, RGS21, RUNX3, HLA-F, ARPC2, TOMM7, PDCD5, VAMP8, HLA-C, RPL31, LDHB, ARAP2, SAMD3, IL32, RPS8, EIF3E, LAMP1, ILF2, LITAF, CLK1, UTRN, NKG7, RPS14, RSRC2, SMCHD1, HLA-DMA, RPLP1, RBM25, SARAF, ZEB2, MYL12A, SMDT1, IDS, TSPYL2, RPS26, SSBP4, C1orf56, TNFAIP3, STK17A, CD2, PRDX1, EIF4G2, SLA, MYOM2, HLA-DQA1, TBC1D10C, ANXA6, TIGIT, RPL9, NAP1L4, PRMT2, HLA-DRB5, TLN1, MAPK11, ACAP1, NFATC3, GPR183, FXYD5, BRD2, USP15, PSMA2, GLIPR1, GCC2, SELENOT, DNPH1, ABHD17A, TGFB1, C1QA, DIP2A, DGUOK, FBXW5, SRGN, JAK1, RPL14, NPC2, FOSB, TAPBP, EEF1A1, FCGR3A, FGFR1OP2, PRPF38B, BUB3, CR2, CD8B, PTPN6, ANXA1, RPS27A, IQGAP2, TSC22D3, GNG2, GNPTAB, MYH9, ZBTB38, PIK3IP1, KLRF1, KLF2, DNAJB1, PSMB8, ELF1, EZR, HCST, ICOS, PLAAT4, SUMO1, SKAP1, PFN1, SMAP2, C6orf62, BTG3, DGKZ, LEF1

Column: 41413_2022_233_MOESM22_ESM.xlsx-OSC_seurat_markers-Supplementary_Table_15_Different_genes_list_of_CSC-like_clusters
Caption: as well as SPP1 and MMP13 in CSCL3 (Figs. 2e and 6h and Table **S15**)  Supplementary Table 15
Genes (399): HSBP1, EDF1, RBM8A, TUBA1B, LSM5, HMGB2, ALPL, ENO1, EIF3E, TRAPPC1, CSNK2B, UQCRQ, BEX3, HMGN1, CFL1, NCOR1, MZT2B, SERF2, HMGB1, SRP14, NPM1, MICOS13, SNRPD2, BGN, COX7B, SNRPF, MYDGF, TAGLN2, COL5A2, ATP6V0B, JUN, TIMM13, ARGLU1, PTH1R, FUS, C19orf53, SSR2, OST4, PTGES3, MDK, LGALS3, COX6C, NUCKS1, HLA-A, APOE, EIF3H, HSP90AB1, SH3BGRL3, MYL9, ATP5F1E, TUBB1, COL6A1, TUBB, HSPA1A, ARLN, CKS2, LDHB, ANXA2, CALR, H2AZ2, PSME2, PSMA2, ZFP36L1, FSCN1, SMC4, JPT1, MARCKSL1, UBE2S, CDC42, SNRPB, EIF4A2, ID3, NDUFB9, PRDX6, SRSF11, ACTG1, VIM, IFITM2, OAZ1, SERPINF1, GUK1, SAP18, HMGN2, FKBP1A, PCOLCE, IFI27, PSMA7, SERPINH1, GADD45B, PTN, RAN, CALM2, BANF1, GADD45GIP1, H1-2, NUCLEOLIN, CRYAB, SFPQ, ATP5F1D, COL3A1, PABPC1, SRSF3, CLEC11A, TKT, PKM, TTC3, JUNB, ID2, LDHA, ATP5MC1, GSTP1, S100A4, HTRA1, MORF4L2, DCN, C12orf57, RANBP1, IFI6, MMP9, PFDN2, CHCHD2, FTL, SNRPD3, SNRPG, UBXN4, ANP32B, CYCS, NDUFA11, COX5B, HDGF, PFDN5, HSPD1, S100A13, FAU, NDUFS5, TPI1, TMSB10, COX6B1, TPT1, CCN1, H3-3A, HNRNPA1, PSMA4, YWHAZ, SELENOK, UBB, HSPA1B, CTSC, SUMO2, UQCRFS1, SOX4, VCAN, LSM7, PTMA, BASP1, NOP10, DDIT4, FOS, YWHAE, DDX24, SEC61G, COPS3, NME1, A2M, S100A6, DYNLL1, ATP5PO, H4C3, RAD21, HMG20B, ASPM, COL6A3, MT1M, TMA7, SRI, STMN1, HLA-DRA, APP, MYC, PPIA, CD74, PTTG1, TPX2, NUSAP1, IGFBP7, PPDPF, DDX5, RNASE1, COX4I1, CTSK, P4HB, NAP1L1, BTF3, PARK7, SNRPD1, UQCR11, DUSP1, CDC20, HNRNPA2B1, TMBIM6, TPM4, NDUFA13, COX8A, PRDX2, SNRPE, ATP5ME, WDR83OS, TMEM59, HSPA8, COL11A1, TIMP1, SELENOP, MZT2A, EEF1D, H3-3B, NDUFC2, ANXA1, CST3, PHF14, IFI27L2, HNRNPM, PTMS, CDKN3, BIRC5, CENPE, JTB, COX7A2, EIF3F, RHOC, PRELP, FTH1, ILF2, LUM, CALD1, TUBB4B, POLR2L, CCNB1, PDCD5, TMEM258, ERH, COX7C, UBE2L3, NDUFB11, SET, ATP5IF1, FN1, ID1, SSR3, APRT, IER2, MT1E, H2AZ1, TNC, TUBA1A, PPIB, HSP90B1, LMNA, ELOC, VKORC1, MYL12A, UQCRB, ENY2, TXN, MDH2, CLIC1, NDUFA2, SPP1, GPX4, MAD2L1, PRDX4, NDUFB7, DDX18, B2M, SON, MT2A, CD99, COL1A2, ARL6IP1, ITM2B, TMSB4X, UBE2C, TRMT112, TOP2A, TOMM7, UQCR10, LSM3, YBX1, RTRAF, CCNI, TAF1D, SUB1, CCNB2, YWHAQ, TGFBI, LGALS1, COL5A1, RUNX2, GAPDH, CCL3, NAA38, IBSP, MXRA8, RBM39, HMGB3, IFITM5, PRDX1, NDUFB2, TUBA1C, SERBP1, ISG15, ATP5MC3, SKP1, FABP5, HINT1, CSTB, MT1G, SERPINA1, RGS3, LSM2, RBIS, PLEKHA5, NPC2, SAT1, UQCRH, PGK1, HP1BP3, CDKN2A, MYL6, CD63, BSG, TBCA, COL1A1, RRBP1, RGCC, PMP22, CYBA, CALM1, SOD1, SMC2, UBL5, ATP6V0E1, EEF1A1, NACA, PFN1, TRIR, HNRNPH1, ANXA5, HNRNPK, MARCKS, TSC22D3, CKB, FKBP10, POMP, PSAP, NDUFB4, TPM2, EEF2, CKS1B, RTN4, PSMB6, HLA-DRB1, HLA-C, EMP3, GSTA1, MT1X, MKI67, EEF1B2, RSL1D1, ACP5, NEDD8, IER3, PSMB1, EIF1, MIF, SLC25A5, CENPF, AURKAIP1, NNMT, SLC25A6, ACTB, MMP13, COMMD6, HSPB1, FLNA, SRRM1, COL6A2, EIF5, PPP1CB, LUC7L3, ST13, NDUFS7, NDUFA1, SF3B6, HLA-B, SLIRP, CIRBP, ANAPC11, HSPE1, TYROBP

Column: 41413_2022_233_MOESM31_ESM.xlsx-B_cell_del2_rename_markers-Supplementary_Table_24_Different_genes_list_of_B_cell_clusters
Caption: The clusters were characterized by distinct gene expression (Fig. S5c and Tables S23 and **24**)  Supplementary Table 24
Genes (1097): RPL39, NPC2, RBM38, HVCN1, IER5, HSP90AA1, UBR5, GMFG, CUL3, RPN1, ARL4A, TRAF3IP3, SETD5, RACK1, RPS23, CD79A, PIK3R1, NSA2, PRPF38B, EIF3D, REXO2, RPL5, CD52, SRSF6, MT-ND4, DEK, GAS6, SNX6, TRA2A, SLC25A51, RPLP0, SOX4, RPL4, FCRL5, NR4A2, HNRNPH1, CYRIB, UBB, SDC1, DNAJC7, PCF11, TIMP1, MOB1A, HLA-DRB5, SLC3A2, CFL1, RPS2, SUMO2, SAR1B, TIA1, NFKB2, OFD1, ROCK1, QRSL1, HSPA1B, ATF5, SLC9A7, CDC42SE2, GLUL, CHD9, RPS13, SMCHD1, FCRLA, LY86, PPP1CA, ZNF207, ERGIC3, SPTBN1, MT-CO1, RASGRP2, RPL22, BRD4, TLE5, PKN2, TRA2B, SLC25A3, UBE2D2, AFF4, PDCD6, DNAJC8, MPRIP, BRWD1, SNX2, HMGN3, DNAJB9, MACF1, AEBP1, SELENOK, TXNDC5, PNISR, SET, RPL41, DUSP1, CLEC12A, PSME1, PIM3, MTPN, CYB561A3, BAZ1A, HLA-A, USP34, TMEM243, POLR2J3, MEI1, PRDM1, EXOSC6, ADD1, UVRAG, ZCCHC7, RPL21, CIRBP, RPL17, TMEM131L, ATP5PO, SLC7A5, TMEM208, SEC24D, PIM2, STX7, BCAS2, BDP1, DNAJB1, CD19, RICTOR, LGALS3, LDHB, GPX4, PSIP1, TBC1D1, LAPTM5, RPN2, SSH2, RPLP2, HNRNPA0, MRFAP1, ARPC3, RBM3, TOMM7, KDM6B, CEP350, IRF8, HLA-DMB, CCDC191, ZFP36, ARHGEF1, PPP1R2, SRSF11, RPS4X, ERBIN, NUCB2, HELZ, RPS17, SMARCE1, NDUFB5, GNB1, MEAF6, CDK13, SETD2, CKAP4, TRIR, RPL13A, KLHL24, CLPTM1L, MEF2C, RSRC2, NONO, RPL34, CMTM7, STRBP, PTPRC, ANKRD44, EVI2B, SMIM14, IFI16, EBF1, H2AC6, RBM23, SRSF2, GRK2, RIPOR2, GGA2, RPL24, JUND, CALHM6, PNRC1, ATP5F1E, IL4R, CCNDBP1, HSPB1, C12orf57, KHDRBS1, SLC44A2, CLK1, GPBP1, ANKRD12, PAPOLA, EIF3E, ELOVL5, BNIP2, BAX, DPEP1, DBI, KMT2A, INSR, MT-ND3, RBL2, MIS18BP1, TMBIM6, TAMALIN, SNX29, BIRC3, TNFRSF13C, RERE, H3-3A, TMEM154, ELF1, ANAPC16, OSTC, PPP4R3A, ARFGAP3, MANF, RPL15, BASP1, RPS3, ARPC5, SRSF9, MZB1, PSMA2, GLO1, DENND4A, HAPSTR1, HSPD1, PDXK, CREB3L2, RB1, DRAM2, PHF3, HLA-DQA1, SHOC2, NUCLEOLIN, RHAG, DUSP2, ATP5MG, CD74, LTB, GLRX, EIF5, MEF2A, BTF3, RPS16, HNRNPA3, NR4A1, ELF2, CAT, RNASET2, SLC25A31, CIB1, RPS3A, ARID1B, RNPS1, FOXN3, RRBP1, HNRNPR, SSBP2, SFPQ, SMDT1, TPM4, USF2, FNBP1, DNAJC1, SP140L, RPSA, UTRN, ZFP36L1, ATP2B1, GPATCH2L, AFF3, EWSR1, PBRM1, VPS37B, LSP1, HYOU1, CD69, TPR, ERP29, PHF14, TNRC6B, RALBP1, DDOST, MT-ND1, ITGA6, SINHCAF, PNN, ILF3, LRRFIP1, RAC2, MT-ND2, PCM1, HLA-F, RPS27A, DCK, OS9, CEP135, TXNIP, VAMP2, PPP1CB, SERBP1, MAP3K21, STMP1, ATF7IP, GDI2, PPP1R14B, SWAP70, TLN1, ARPC2, RBM5, ERGIC1, CHORDC1, PCBP1, AKNA, RPL10, CITED2, TXNDC15, TBCA, SMARCC1, RPS26, APLP2, CSNK1E, ARHGAP15, DBNL, MORF4L1, NCF1, RPS6, NOP53, RPL7A, CD38, DNAJB6, DAZAP2, HSPH1, WIPI1, RPLP1, CD37, RPS14, IQGAP1, TPT1, ALG5, BLK, ITM2C, MAP3K2, SRSF3, CNOT2, XRCC5, SNX3, SSR4, LY9, HSPE1, PMAIP1, RPL10A, FAU, DNAJA1, REEP5, LMNA, SEC61A1, NPM1, EIF3K, NFKBIA, CD22, SELL, RPL12, RPL23A, CNTRL, MLXIP, GLCCI1, HMGB1, WASHC4, BACH2, FADS3, H3-3B, SH3BP5, YWHAZ, CCDC167, SIL1, KDM4B, RBM39, IFT57, NSMCE3, TRIB1, TRIM22, OGA, FNDC3B, HNRNPD, WASF2, EIF1, RCSD1, CDC42SE1, ANXA6, NAP1L1, APEX1, CCR7, FAM107B, C11orf58, DGKD, PCNP, CAMK2D, H1-2, KRTCAP2, TNFRSF18, LBR, SLC25A5, CYTIP, EEF1A1, SF3B6, CCDC59, RHOH, CCT3, HSD17B11, RPL7, OLA1, XBP1, RPL37A, CHD1, HMGN1, PDE4B, TACC1, EIF3M, CD9, UBE3A, TUBA1B, FUBP1, H1-10, TTN, IL7R, TNFAIP8, CDC40, TNFRSF14, MACROH2A1, DSTN, P2RX5, XPO1, MYO1C, CD40, RABAC1, TKT, RPS15, KMT5B, NCKAP1L, CHMP1B, IKZF3, RPL18, ARPC4, PPIG, RTN4, ZMYM2, YY1, MAP1LC3B, INPP5D, CD27, NIBAN3, PDK1, POLR2B, N4BP2L2, DTX1, LMAN2, VPS13C, RPL29, HLA-B, MERTK, BHLHE41, BIRC6, ADAM17, ZCCHC10, PAIP2, TMSB4X, SPCS3, USP8, RPL38, DAPP1, UQCRB, MTF2, ZBTB38, IFITM2, ARPC1B, ARID4B, HDAC1, UQCRH, PDS5A, CYLD, PLAC8, SELENOS, RAD21, ATM, UXT, DDX6, TNFRSF4, TLE4, SLAMF7, DDX17, RGS1, POU2F2, RSRP1, RPL8, EEF1D, CLEC2D, RNF213, ACTR2, PRP4K, PPP1R15A, CRELD2, MAN1A1, LMAN1, EIF3H, TAPT1, RPS4Y1, RPS18, HLA-DQB1, TSPYL2, TMA7, TLE1, PAK2, ANKRD28, AMD1, BBX, PTP4A2, RPS5, SMAP2, ORMDL1, CHPF, MYL12B, SNX5, CCND3, JAK1, VDAC1, POMP, CST3, RHBDF2, CBX3, CALM1, TAF7, CDK6, CTHRC1, DDX3X, MSI2, LAT2, LRP1, RNMT, KPNB1, FCRL1, ARHGDIB, NIPBL, EIF4B, PPP3CA, RPL31, DDX21, PTPN6, FAM133B, TUT4, CCNL1, FLI1, SUB1, LCP1, MAPK1IP1L, TENT5C, EIF1B, RPS15A, RPL35, LUC7L3, CD47, PPM1K, SNRPB2, SNRPD3, LYST, TOMM20, FNDC3A, ADAM10, G3BP2, CYCS, SRSF7, CNN2, PNRC2, UBC, SETX, CCPG1, AP3S1, CSK, MYL12A, CBLB, SLC38A1, GADD45B, RPL11, SF3B1, TAPBP, NUDT3, RPL36A, PXK, EMB, NSD1, FNBP4, RPL3, PHF20, SP100, SMARCA5, HNRNPF, COX7A2L, LDLRAD4, PECAM1, BCL11A, HERPUD1, YBX1, GABPB1, CELF2, FXYD5, FBXW7, CHURC1, EZR, UBXN1, SMG1, ATP8A1, SPAG4, TYMP, TMED10, PDLIM1, ACTR3, RPS7, RPL9, RPL6, ARF4, TMEM59, HMGN2, RPS9, PCBP2, NR3C1, PTGES3, ATP6V1G1, ZNF292, RBMX, LMF1, CMPK1, FCER2, PTMA, CFLAR, PDE7A, SRRM1, SAP18, TAGLN2, UBE2J1, NEMF, SH3BGRL3, SLC39A7, EML4, ACTG1, ANP32B, NT5C, SYPL1, ZNF331, OAZ1, FCRL2, MT-CO3, UQCRQ, NSD3, PPIB, ACAP2, SPATS2, DERL3, TMEM205, CD164, ANKRD11, CHD2, TCF3, UBE2G2, PFN1, HLA-DPB1, MS4A1, CAPZA1, TTC1, ADA2, MBNL1, CORO1A, RPL27A, ZNF644, SP140, ARID1A, HNRNPA1, DDX46, RPS10, NFKBID, KDELR2, RBM8A, TRIM28, HLA-DQA2, RPS12, EIF3F, WDR26, LIMD2, KDM5A, MLEC, THOC2, NACA, TUBA1A, SEL1L, ITSN2, RPS8, MCTP2, REL, RAB21, PDIA4, SRP9, TAGAP, INTS6, FCMR, CANX, VPS35, RPS21, RHOA, FKBP11, LY96, WSB1, PRDM2, RPL37, CREBRF, CD44, TMEM123, STMN1, NEIL1, RPS24, RGS2, FOXP1, BLOC1S2, RPS27, PDIA6, CCT6A, PPDPF, CCNI, SLC2A3, SP110, TMSB10, PHACTR1, MYCBP2, DDX51, IKZF2, UBE2I, SRSF5, NSMCE1, COX7C, ATP5MC2, SREK1, TMF1, HNRNPK, HNRNPH3, BZW1, PCSK7, ZC3HAV1, HSP90AB1, ATRX, ST13, HNRNPDL, CHCHD2, BTF3L4, IL2RG, SRSF10, PHIP, CASP10, SPIB, HLA-E, DDX24, PPP2R5E, SRPRB, STK24, RESF1, ADD3, GNAS, FMNL1, SEC61B, ARL6IP1, MYH9, S100A11, AQP3, CAP1, VPREB3, HLA-DPA1, TSPAN13, C6orf62, PRDX4, GNAI2, TAF1D, SCAF11, U2AF1, JMJD1C, ERLEC1, SKP1, LBH, FKBP1A, CACYBP, SH3BGRL, SUMO1, FXR1, HLA-DMA, PHF20L1, RSL24D1, CTSS, MT2A, KTN1, MAPRE1, IKZF1, NASP, TSC22D3, RCN2, HDLBP, SMARCA4, HSPA4, KIF5B, GMPPB, SELENOM, FNIP1, ORAI2, TMED9, SDF2L1, RAN, HLA-DRB1, WDR11, GAPT, RPL14, RPL27, MYB, BPTF, SYNGR2, SRGN, ZNF106, UCP2, PIK3AP1, MKNK2, OGFRL1, PABPN1, GPR183, MAP4K4, PIK3IP1, EEF2, BCLAF1, PLCG2, FUS, NCOR1, IRF1, DDX5, APPL1, ERICH1, SON, PRDX2, EEF1B2, AKAP13, EIF4A2, USP15, JCHAIN, ARL6IP5, PCDH9, CHPT1, SRM, EIF2S3, POLR2G, YWHAB, CMTM6, SLC25A6, CD83, PLEKHA2, PARP15, MARCKSL1, POLM, HNRNPU, CPEB4, CARMIL1, UBALD2, ACADVL, MTSS1, ZBTB10, TBL1XR1, LGALS9, DDX54, HINT1, YPEL5, MSN, UBE2R2, KMT2E, CHID1, PGLS, FBXO11, RPL23, CALR, TUG1, MDM4, SRP14, BOD1L1, SEC24A, TXNDC11, SNRPB, SEC11C, PDIA3, STRAP, KLF6, CD24, SH3KBP1, GSTP1, ODF2L, YWHAQ, TCL1A, MT-CO2, LYN, GCC2, RPS19, UBA52, MDK, SRRM2, RNGTT, ASH1L, JUNB, TCP1, RPS11, CAPZA2, TOP2B, SATB1, PRKCB, TRABD, RPL28, ZEB2, EIF4G2, STIM2, ERH, THRAP3, KDELR1, MT-ATP6, CD81, DNAJC3, RALGPS2, FBL, EPS15, LSM7, SYK, TCF4, HNRNPA2B1, H2AZ1, RSL1D1, MT-ND4L, ADAM28, PUM1, RAB11A, LY6E, RBM26, RUBCNL, MPLKIP, SPCS1, RPL18A, RBBP6, SLC25A36, ARF6, SARAF, RNASE6, MT-CYB, PSAP, STK17B, DNAJB11, RPL32, RPL26, NGLY1, UGP2, CD59, HNRNPL, PHPT1, BEX5, SCARB2, CD48, CSDE1, ZFP36L2, COMMD6, MYDGF, CXCR4, TNFRSF17, S100A6, EIF2AK4, RB1CC1, CD53, WTAP, ATP5PB, DOCK8, FTH1, CALM2, DAD1, NOPCHAP1, RPS29, TMEM258, PPIA, NKTR, PABPC1, STK17A, RNASEH2B, TNFAIP3, FAM3C, PPP1R12A, GPSM3, IRAG2, NCK2, PUM2, BANK1, CELF1, CD63, CD79B, SF1, WAC, TFDP2, GGNBP2, BTG1, METAP2, PRR13, CDC42, RPS25, BCL2, P4HB, EVL, SPCS2, HNRNPM, SNRPD2, ETS1, CCT4, UBE2D3, PARP14, ARHGAP45, ARSA, CD55, MME, HSPA5, HNRNPC, CNBP, SEC61G, TRIM38, SLTM, IL6ST, CD72, KLF2, ABI1, JSRP1, HM13, MED13, GTF2I, COTL1, CYFIP2, TBC1D10C, PAN3, FKBP2, ERN1, MPHOSPH8, TRIM44, DHX36, RPL30, RPS20, PRRC2C, IDI1, ACSM3, BCL7A, OSER1, HLA-DRA, RPS28, GRB2, TPM3, RPL36, YBX3, RPL13, YTHDC1, PAX5, IDS, ACAP1, PFDN5, EIF4A1, MLLT6, EPC1, COX4I1, STK4, NFATC3, ARGLU1, SYF2, PSMB9, SLC38A10, HSP90B1, ACTB, SSR3, TMED2, EIF3L, RBM25, ESD, LAMTOR4, DYRK1A, CYBA, SEC14L1, DARS1, NUCKS1, MYLIP, SOD1, PTEN, WIPF1, RPL35A, TRAM1, RPL19
